Paper: PMC7755010
Source: Rummagene, which extracts columns of genes from supplementary tables. Genes are given as human symbols even where the study used another organism, and not in the table's order.

Column: EHF2-7-3561-s001.doc-3-Supplemental_Table_4_Primers_used_for_PCR_and_plasmid_construction
Caption: August 2018. Details on inclusion criteria and data collection are provided in the online **Supporting Information**  Table S1: Clinical characteristics of Non‐HF and HF Samples Table S2: Primers used for PCR and sequencing Table S3: Sequence of probes and primers sets Table S4. Primers used for PCR and plasmid construction Table S5. Characteristics of Putative Allele‐Specific microRNAs Table S6. Primers used for Quantitative Real‐Time PCR analysis Table S7. Haploblock Structure of RAGE genetic variants and functional annotation of the variants Table S8. Stratified analysis of beta blocker user for analysis the association rs2070600 with heart failure outcomes Figure S1. Linkage disequilibrium (LD) structure and haplotype blocks of the RAGE gene. LD (D’) for identified polymorphisms in RAGE, as generated by Haploview version 4.1 from the genotype data of 48 random controls. Haplotype blocks derived from these genotypes using the solid spine LD setting are outlined in black. Figure S2. The effect of rs2070600 genotype on local mRNA structure. RNA structure of ~250‐nts of RAGE mRNA flanking rs2070600 (red open‐circle) was predicted using UNAfold. Results revealed a genotype‐specific structure of RAGE mRNA. The table summarizes unfold microRNA targeting prediction results which indicate that rs2070600 A allele is energetically more favorable. Figure S3. Rs2070600 genotype influences expression of RAGE in HUVEC cells. The rs2070600 mutant A allele displayed significantly reduced protein expression of RAGE in HUVEC cells. The data are presented as mean ± SD from three independent experiments. Figure S4. Interaction between transcription factors and RAGE expression in AC16 cells. The predicted transcription factors didn't significantly influence the expression of RAGE. AC16 cells were transfected with pcDNA3.1 empty vector or pcDNA3.1‐TFAP2C construct, pcDNA3.1‐ZNF263 construct, pcDNA3.1‐YTFDH1 construct (A), or pcDNA3.1‐ID4 construct, pcDNA3.1‐E2F6 construct (B), or pcDNA3.1‐MSC construct (C), or pcDNA3.1‐TFAP2A construct (D), or pcDNA3.1‐STAT3 construct (E), or pcDNA3.1‐EGR1 construct (F). The data are presented as mean±SD from three independent experiments. N.S., no significant.Figure S5. Interaction between miRNA and RAGE expression in AC16 cells. Six of the predicted miRNAs could not significantly suppress the expression of RAGE. AC16 cells were transfected pcDNA3.1‐RAGE‐rs2070600‐A 300ng with 100 nmol miR‐Negative Control (RIBOBIO Co., Ltd, Guangzhou, China) and other 8 miRNAs. The data are presented as mean ± SD from three independent experiments. NS, no significant.Figure S6 Flag label plasmids of pcDNA‐rs2070600‐G(RAGE‐WT) and ‐rs2070600‐A (RAGE‐MU) transfected into AC16 and 293T cells, and the relative level of miR‐125a‐3p in peripheral blood lymphocytes.Figure S7 Relative miR‐125a‐3p expressed of vivo and vitro (A) Relative miR‐125a‐3p expression in failing heart and health controls measured by real‐time PCR. Data are expressed as mean ± SEM [...]
Genes (9): E2F6, EGR1, ID4, MSC, STAT3, TFAP2A, TFAP2C, YTHDF1, ZNF263
